Paper: PMC9864779
Source: Rummagene, which extracts columns of genes from supplementary tables. Genes are given as human symbols even where the study used another organism, and not in the table's order.

Column: viruses-15-00233.nxml--Chemokine
Caption: information regarding ASFV modulation of circulating levels of other CXCL chemokines, as reported in **Table 4**  Modulation of circulating levels of chemokines in domestic pigs infected with ASFV isolates of diverse virulenceCXCL8CXCL10CXCL12CCL2CCL5
Genes (5): CXCL12, CXCL10, CCL5, CCL2, CXCL8
